Paper: PMC7723342
Source: Rummagene, which extracts columns of genes from supplementary tables. Genes are given as human symbols even where the study used another organism, and not in the table's order.

Column: mmc13.xlsx-Sheet1-Unnamed_1
Genes (90): FABP3, CALCRL, TXNIP, CXCR4, C4B, PAM, ROR1, FAS, NFKBIA, COL5A2, S100A11, ADD3, ID2, HLA-E, ANTXR1, FN1, GNB4, FUT8, IGF1, SCNN1A, TNFAIP3, EPHA3, EPS8, SMARCD3, CTSB, PPIC, MAPRE2, MATN2, ATP1B1, BMPR1A, TFPI, ERO1A, ST3GAL1, KLF5, OSR2, TRPS1, B2M, CD59, BMERB1, RUNX2, HES1, EXT1, B4GALT1, FGL2, NPC1, BTG2, ACTG2, PTCH1, ELF3, SGK1, NCKAP1L, PTEN, DDB2, SDC4, NFIA, ID3, ATP2B4, PDLIM7, INPP5D, RCAN1, SSBP2, PIK3R1, DPYSL2, SEMA5A, NR4A1, AIF1, MYLK, WWTR1, CALD1, KLF4, SLC38A2, EFNA5, MAP4K1, PRKCA, TBC1D1, CDH3, PTPN11, KRT19, FERMT2, SUSD6, THRA, CCL5, ATF3, ANXA2, APOD, AKAP12, CCN1, GLIPR1, VCL, CD4

Column: mmc13.xlsx-Sheet1-Unnamed_2
Genes (46): IL1RN, SNAP25, GSTM3, HOXC9, PRAME, SI, ESR2, TRIM45, PEG3, SERPINB5, ACKR3, CITED1, C9, MYOZ1, SLC22A1, AQP5, ENO2, AMIGO2, PKIB, CYP3A7, TCL1A, NAIP, ARL4D, MUC20, CYP1A2, SERPINI1, KRT6C, CSH1, HBG1, SERPINB10, LAT2, CPS1, SLC12A1, PTPRR, CFHR4, LRRC31, DLG4, DHRS2, UGT2B15, SEC61B, DDC, BCHE, MMP13, OPRK1, PCDH11X, PDE6A

Column: mmc13.xlsx-Sheet1-Unnamed_3
Genes (32): CCNF, EDA, CCDC85B, HSPA2, NPPC, GCSH, SMAD7, SMAD6, MXI1, HES6, PMAIP1, KCNJ2, AGPAT2, PNRC1, RAD9A, PHLDA2, HSD17B14, SNTA1, IGF2, HOXC13, MDK, SCN1B, SPATC1L, ZIC2, NEFL, PDE4A, ACHE, TRIM35, ID1, GPC1, GRB14, CA12

Column: mmc13.xlsx-Sheet1-Unnamed_4
Genes (75): CBX1, MANEA, AMD1, LMAN1, STXBP1, SPRYD7, IDE, PPP1CB, RAB4A, ATF7, DNM1L, PAK2, PHLDB2, MAPK6, CD302, KDELR3, MAPK8, SSR3, STK39, LAMC1, ST13, NDRG1, SAP18, NPAT, PGM3, GOLIM4, GALNT3, TLE1, MID1, UBE2V1, NIPSNAP3A, KDELR2, GRB2, CALU, ACAT1, PSMA6, DDX6, CTNND1, GALK2, LRRN1, SSR1, HMGN3, APPBP2, ARF4, PLPP1, ADAM9, GTF2I, SMARCC2, NET1, XPA, ODC1, PRKD1, WASF3, DNAJC3, HOMER2, ATP11A, BPTF, HERC1, PCSK6, TNRC6B, SLC26A2, RAB6A, ACSL3, UAP1, GUCY1A1, SEC24D, CLDN12, SEC24A, MPZL1, BARD1, PSMD8, CREBBP, MAP2K4, BMPR1B, EIF3I

Column: mmc13.xlsx-Sheet1-Unnamed_5
Genes (69): GUSB, UBE2V2, SYNJ1, MYB, MPHOSPH9, ARHGAP11A, COLEC12, PDE7A, BTD, UBE2B, CBLB, CLK2, ETV1, PLCB4, TWIST1, PPP2CB, COX17, CTH, MCM7, JADE3, ASRGL1, DNAJB9, ZNF174, MRPS27, SDK1, INPP5A, SLC31A2, CDC6, EFCAB11, PCTP, PPFIBP1, GOLPH3, MTMR9, SLC16A6, GTF2E1, SRP19, PURA, CRY1, LONRF1, OTUD4, NFKB1, PTPN21, MAK, ADARB1, SDHA, CREM, F2RL1, RBM6, FYRD1, FADS1, GCG, LGALS8, SLCO1B3, XPC, GSR, ABI2, H2AZ1, FMOD, CDK8, GCLM, GLRX2, ST7, SYTL2, HIVEP3, ZNF133, AGR2, ITGAV, DLX1, STK17B

Column: mmc13.xlsx-Sheet1-Unnamed_6
Genes (60): ERBB2, KLK3, NFIX, LSS, SORD, KRT8, SPDEF, DDR1, NKX3-1, ABCG1, MYC, KRT18, SNRK, ABCC1, TLE5, GNL1, CNP, JUP, CACNB3, KIAA0930, HOXB13, PCDH1, SELENBP1, GRB10, COPS7A, CREB3L2, GPI, IDH1, FSTL1, AP1B1, CTBP1, RPS6KA1, CUX1, CIRBP, HSPA8, NBL1, CRAT, FASN, SOX4, PDIA5, MAPT, FLOT2, SREBF1, MPRIP, RALB, KLK4, MAPKAPK3, PMM2, ZNF76, KLK2, LIG1, GATA2, AR, PEPD, MAN2B1, MICAL1, JADE2, C1orf116, DHCR24, INHBB

Column: mmc13.xlsx-Sheet1-Unnamed_7
Genes (32): ORM1, AP2S1, APP, PGC, ABHD2, TNFAIP8, C1orf21, MAF, DBI, SELENOP, ALDH4A1, ST6GALNAC1, INPP4B, HPGD, ACAD8, NAT1, ALDH2, LIFR, RLN2, FKBP5, TMPRSS2, RNASE4, CDKL5, SLC15A2, AZGP1, RAB27A, AFF3, EAF2, PTPRM, PAK1IP1, GREB1, FMO5

Column: mmc13.xlsx-Sheet1-Unnamed_8
Genes (45): ECI2, TPD52, SASH1, ATAD2, ALCAM, FBXO38, MYO1B, PPM1K, SNX25, MALT1, RELN, NCOA2, FOLH1, HIBADH, CXADR, ELL2, SOCS2, ACAT2, ENPP5, CAMKK2, RPS6KA3, NUDT4, ANXA4, RHOU, ALDH1A3, HMGCR, NUCB2, IQGAP2, CROT, LRRFIP2, IDI1, SERP1, ABCC4, CLGN, LRBA, TRIM36, HERC3, SMS, INSIG1, MERTK, CCNG2, GLUD1, ANKH, CLDN8, PRKAA1
